Paper: PMC8130325
Source: Rummagene, which extracts columns of genes from supplementary tables. Genes are given as human symbols even where the study used another organism, and not in the table's order.

Column: 12920_2021_979_MOESM2_ESM.xlsx-data-Gene_refGene
Caption: The karyotype of the patient was 46,XY,t(1;11)(q**2**)  Additional file 2. The patient’s genome sequencing datasets
Genes (140): PIGA, SETBP1, NOTCH2, GATA1, AKT1, RB1, NRAS, BIRC3, PTEN, SRP72, ABL1, CSF1R, GSTP1, ROBO1, WAC, PCLO, COL12A1, ARID1A, CSMD1, DDX11, SMARCA2, RET, BRAF, KIT, MTOR, PRPF8, SMC2, RAD21, NQO1, BCOR, CRLF2, AMER1, SRSF2, RARA, NOTCH1, ASXL1, CTCF, BLM, MAX, CBLB, KMT2D, EPPK1, CYLD, TYK2, PRPF40B, NTRK1, EGFR, ATM, ZRSR2, PIK3CA, PTPRD, ERG, SF1, ETNK1, ASXL2, ERBB2, PML, MYD88, SUZ12, FLT3, PDGFRA, PTPN1, POT1, SF3B1, ATRX, CROCC, DKC1, ZBTB7A, PTPRT, CCND1, GSTM1, ARID1B, EPOR, ANKRD26, ALK, BCL2, GFI1, CACNA1E, EZH2, DNMT3B, STAT5B, SH2B3, MECOM, TPMT, CDKN1B, JAK3, WT1, CBLC, IKZF1, KDM5A, NF1, EP300, CUX1, TERT, MYC, KMT2C, BCR, NCOR1, MED12, IRF8, ERBB4, SMC3, KDM6A, TET2, DOT1L, CEBPA, GNAS, DDX41, APC, MET, ETV6, U2AF2, PBRM1, NT5C2, STAG2, FGFR3, ELANE, JAK1, RPL10, TP53, BCORL1, SOCS1, SF3A1, CBL, PDGFRB, DIS3, NCOR2, TET1, FBXW7, CREBBP, KRAS, GATA2, CSF3R, MUC16, NTRK2, KMT2A, DNAH9, CDKN2A, TTN, DNMT3A
